Paper: PMC12202200
Source: Rummagene, which extracts columns of genes from supplementary tables. Genes are given as human symbols even where the study used another organism, and not in the table's order.

Column: nwaf203_supplemental_file.docx-5-Activation_a
Genes (25): SLC4A1, GPX3, MYL6, NCF1, TPM2, CTSB, MYL9, CA2, CA1, CTSG, PNMT, TNNC1, RHAG, CALM3, MYL4, EDN1, AQP1, ACTA2, CALM2, MYL6B, CALD1, TPM1, GPX7, CYBA, SOD2

Column: nwaf203_supplemental_file.docx-5-Counterbalance_a
Genes (19): CALM1, GPX4, RAMP3, PTGIR, ITPR3, ATP2A2, ASPH, TXN, TXN2, NR3C2, GPX1, TPM3, SOD1, ITPR2, RAMP1, NPPA, PTGDS, NEDD4L, ITPR1
